Paper: PMC3515538 (part 1 of 2)
Gene lists read by software from the paper's tables and supplementary files (Rummagene). Names were converted to human gene symbols, whatever the organism studied; row order is not kept.

Column: nucl-3-552-s01.xls-S2A-Unnamed_2
Genes (2123): A1CF, AAAS, AADAC, AAR2, AATF, ABCA6, ABCB1, ABCC1, ABCC6, ABCC9, ABCD2, ABCD3, ABCF1, ABCF2, ABCG2, ABHD1, ABHD12, ABHD16A, ABHD2, ABHD6, ABT1, ACAA2, ACACB, ACAD11, ACADSB, ACADVL, ACAP1, ACAT1, ACIN1, ACLY, ACO1, ACOX1, ACOX2, ACOX3, ACSL1, ACSL3, ACSL5, ACSL6, ACSM2B, ACTBL2, ACTC1, ACTG1, ACTL6A, ACTN1, ACTN4, ACTR10, ACTR3, ACTR5, ACTR6, ACTR8, ADAMTS19, ADAP2, ADH1C, ADIPOR2, ADNP, ADPGK, ADSS2, ADTRP, AGL, AGPAT2, AGPAT3, AGPS, AHDC1, AHNAK, AHR, AKAP12, AKAP8, AKAP8L, AKAP9, AKR1D1, ALB, ALCAM, ALDH3A2, ALDH8A1, ALG10B, ALG11, ALG14, ALG2, ALG5, ALG9, ALYREF, AMFR, AMMECR1L, AMOT, ANAPC2, ANAPC4, ANAPC5, ANAPC7, ANGPTL3, ANK1, ANKRD11, ANKRD55, ANO10, ANXA6, AP2A1, AP2A2, AP2B1, AP2M1, APEX1, API5, APMAP, APOA5, APOB, APOE, APTX, AQP1, AQR, ARAP2, ARB2A, ARCN1, ARF1, ARF4, ARF5, ARF6, ARFGEF2, ARG1, ARGLU1, ARHGAP26, ARHGDIA, ARID1A, ARID2, ARID4A, ARID4B, ARL6IP5, ARL6IP6, ARL8B, ARSL, AS3MT, ASCC3, ASGR1, ASH1L, ASH2L, ASL, ASPH, ATAD2, ATAD2B, ATG2A, ATG9A, ATL2, ATOH7, ATP13A1, ATP1A2, ATP1A3, ATP1A4, ATP1B3, ATP2A2, ATP2A3, ATP5F1A, ATP5F1B, ATP5MG, ATP5MJ, ATP5PB, ATP5PO, ATP6AP1, ATP6V0D1, ATXN1, AUP1, BAG3, BAG6, BANF1, BANP, BAP1, BARX1, BAZ1B, BAZ2A, BAZ2B, BCAP31, BCAS2, BCLAF1, BDH1, BEND3, BET1, BHMT, BHMT2, BICRA, BIRC6, BLTP3A, BMAL1, BMS1, BNIP1, BOD1L1, BPTF, BRCA2, BRCC3, BRD2, BRD3, BRD4, BRD7, BRD8, BRD9, BRIX1, BRPF1, BRWD1, BTAF1, BUB3, BUD31, BYSL, BZW1, C2CD2L, C3orf38, C5, C6orf89, CA12, CA4, CACNA2D2, CACNG1, CADM1, CALM1, CALR, CAMK2G, CANX, CAPRIN1, CAPZB, CASK, CAT, CAVIN1, CAVIN4, CBLL1, CBR4, CBX5, CC2D2B, CCAR1, CCAR2, CCDC47, CCDC59, CCDC86, CCDC88B, CCDC88C, CCNC, CCNH, CCNK, CCNL1, CCNQ, CCNT1, CCNT2, CCT2, CCT3, CCT4, CCT5, CCT6A, CCT6B, CD2BP2, CD302, CD36, CDC23, CDC27, CDC40, CDC42, CDC42BPB, CDC5L, CDC73, CDH4, CDIPT, CDK11A, CDK12, CDK13, CDK19, CDK7, CDK9, CDKN2AIP, CDS2, CEBPA, CEBPB, CEBPZ, CELF1, CELSR3, CENPA, CEP350, CEPT1, CERS2, CES1, CES2, CES3, CETN2, CHAF1B, CHAMP1, CHD1, CHD1L, CHD2, CHD3, CHD4, CHD5, CHD7, CHD8, CHD9, CHDH, CHERP, CHMP5, CHTOP, CIC, CISD2, CKAP5, CLASRP, CLCC1, CLCN7, CLEC4F, CLK1, CLK3, CLK4, CLOCK, CLP1, CLPTM1, CLPTM1L, CLTC, CMAS, CMSS1, CMTR1, CNIH4, CNOT1, CNP, COL12A1, COL13A1, COL14A1, COL15A1, COL1A1, COL1A2, COL3A1, COL4A1, COL4A6, COL5A1, COL5A2, COL6A1, COL6A2, COL6A3, COMT, COMTD1, COPA, COPB1, COPG1, COQ8A, CORO1B, COX6A1, CPD, CPEB2, CPEB4, CPS1, CPSF1, CPSF2, CPSF3, CPSF4, CPSF6, CPT1A, CREB3L3, CREBBP, CRNKL1, CRTC2, CSAD, CSE1L, CSGALNACT1, CSNK1A1, CSNK1E, CSNK2A1, CSNK2A2, CSTF1, CSTF2, CSTF2T, CSTF3, CTBP1, CTC1, CTCF, CTDNEP1, CTH, CTIF, CTNNA1, CTNNB1, CTNNBL1, CTNND1, CTR9, CUL1, CUL2, CUL4A, CWC27, CWF19L2, CXXC1, CYB5A, CYB5B, CYB5R3, CYBC1, CYC1, CYP1A1, CYP1A2, CYP20A1, CYP27A1, CYP2A6, CYP2B6, CYP2C18, CYP2C8, CYP2D7, CYP2E1, CYP2J2, CYP39A1, CYP3A4, CYP3A43, CYP4A22, CYP4B1, CYP4F2, CYP51A1, CYP7A1, CYP8B1, DAD1, DARS1, DAZAP1, DCAF1, DCAF13, DCAF5, DCAF7, DCAF8, DCDC1, DCHS1, DCTN1, DDB1, DDHD1, DDOST, DDRGK1, DDX1, DDX10, DDX17, DDX18, DDX19B, DDX23, DDX24, DDX27, DDX31, DDX39A, DDX3X, DDX41, DDX42, DDX46, DDX47, DDX5, DDX50, DDX51, DDX52, DDX54, DDX56, DECR1, DEDD, DEGS1, DEK, DEPDC7, DERL1, DERL2, DGCR8, DGKH, DHCR24, DHCR7, DHRS3, DHRS7, DHRS7B, DHRSX, DHX15, DHX16, DHX33, DHX35, DHX36, DHX37, DHX38, DHX8, DHX9, DIDO1, DIMT1, DIP2B, DIS3, DISP1, DKC1, DMAP1, DNAJA1, DNAJA2, DNAJB12, DNAJB2, DNAJB6, DNAJC16, DNAJC17, DNAJC3, DNAJC8, DNM1L, DNM2, DNM3, DNMT1, DNTTIP1, DOCK1, DOCK2, DOCK5, DOCK8, DOCK9, DOLPP1, DOT1L, DPF2, DPM1, DPM3, DPP4, DPY19L1, DPY19L3, DPY30, DPYSL2, DPYSL5, DROSHA, DYNC1H1, DYNC1I2, DYNLL1, DYNLL2, DZIP1, E2F3, EBAG9, EBNA1BP2, EBP, EBPL, ECHDC2, ECHS1, ECI2, EED, EEF1A1, EEF2, EEFSEC, EFNB2, EFTUD2, EGFL8, EHD4, EHHADH, EHMT1, EHMT2, EI24, EIF2S1, EIF2S2, EIF3A, EIF3C, EIF3E, EIF3F, EIF3H, EIF3J, EIF3L, EIF3M, EIF4A1, EIF4A2, EIF4A3, EIF4G1, EIF4G2, EIF5B, EIF6, ELAVL1, ELMO3, ELN, ELOB, ELOVL2, ELP1, EMC1, EMC2, EMC3, EMC7, EMD, EMG1, EMILIN1, EMSY, ENPP1, ENTPD5, ENY2, EP300, EP400, EPB41, EPB41L2, EPB41L5, EPB42, EPG5, EPHB6, EPHX1, EPRS1, EPS8L2, EPX, ERCC3, ERCC6L2, ERF, ERG28, ERGIC1, ERGIC3, ERH, ERLIN1, ERLIN2, ERMP1, ESCO2, ESF1, ESR1, ESRP2, ESRRA, ESRRG, ESYT1, ESYT2, ETF1, ETV6, EWSR1, EXOC1, EXOC4, EXOSC2, EXOSC4, EXOSC5, EXOSC7, EZH1, FAABTP, FAAH, FABP1, FADS1, FADS2, FAF2, FAM117B, FAM120A, FAM149A, FAM241B, FANCD2, FARP1, FARP2, FASN, FBL, FBP1, FBXL18, FBXO28, FBXO38, FBXW11, FBXW4, FCF1, FCGRT, FDFT1, FDPS, FERMT2, FGA, FGB, FGG, FHIP2B, FIP1L1, FKBP8, FLNA, FLYWCH1, FMO1, FMO3, FMO5, FN1, FNBP4, FNDC3A, FNDC3B, FOXA2, FOXK1, FOXO1, FOXP1, FOXP4, FPGS, FREM1, FTCD, FTH1, FTSJ3, FUBP3, FUS, FXR1, FYRD1, FYTTD1, G6PC1, GABPA, GABPB2, GALK1, GANAB, GAR1, GATAD2A, GATAD2B, GC, GCDH, GCK, GCKR, GCN1, GEMIN4, GGCX, GGT7, GHDC, GIMAP5, GIPC2, GJB1, GLE1, GLYR1, GMCL1, GMEB2, GMPPA, GNA11, GNA14, GNG10, GNL2, GNL3, GOLGB1, GON4L, GOSR2, GPAA1, GPAM, GPATCH1, GPATCH8, GPHRA, GPKOW, GPS2, GRAMD2B, GRM8, GRWD1, GSTA2, GSTA5, GSTM1, GSTM2, GSTT1, GTF2A1, GTF2E2, GTF2H1, GTF2H2, GTF2H3, GTF2H4, GTF2I, GTF2IRD1, GTF3C1, GTF3C2, GTF3C3, GTF3C4, GTF3C5, GTPBP1, GTPBP4, GYS2, GZF1, H1-0, H1-1, H1-3, H1-4, H1-5, H2AC1, H2AC19, H2AC20, H2AC21, H2AC4, H2AJ, H2AX, H2AZ1, H2AZ2, H2BC11, H2BC13, H2BC5, H3C13, H4C15, H6PD, HACD2, HACD3, HADHA, HADHB, HAL, HAX1, HBA2, HBB, HBP1, HCFC1, HDAC1, HDAC2, HDAC3, HDAC6, HDHD3, HDLBP, HEATR1, HECTD4, HERC4, HERC6, HLA-DRA, HLTF, HM13, HMBOX1, HMCN1, HMG20A, HMGB1, HMOX1, HMOX2, HNF1A, HNF1B, HNF4A, HNF4G, HNRNPA1, HNRNPA2B1, HNRNPA3, HNRNPAB, HNRNPC, HNRNPD, HNRNPDL, HNRNPF, HNRNPH1, HNRNPH2, HNRNPH3, HNRNPK, HNRNPL, HNRNPLL, HNRNPM, HNRNPR, HNRNPU, HNRNPUL1, HNRNPUL2, HP1BP3, HPCAL4, HSD11B1, HSD17B10, HSD17B11, HSD17B12, HSD17B13, HSD17B2, HSD17B4, HSD17B6, HSD17B7, HSD17B8, HSD3B7, HSF1, HSP90AA1, HSP90AB1, HSPA8, HSPB1, HSPD1, HTATSF1, HYOU1, ICMT, ICOSLG, IL31RA, IL33, ILF3, ILK, ILKAP, IMP3, IMP4, IMPDH2, INKA2, INO80, INO80B, INSR, INTS1, INTS10, INTS11, INTS12, INTS13, INTS14, INTS15, INTS2, INTS3, INTS4, INTS5, INTS6, INTS7, INTS9, IPO5, IPO7, IQSEC2, IRAK3, IRF2, IRF2BP1, IRF2BPL, IRF6, IRGM, ISY1, ITGA2B, ITGB6, ITPR2, ITSN1, IWS1, IYD, JADE1, JADE3, JAK1, JAKMIP2, JMJD1C, KANSL1, KANSL2, KAT5, KAT7, KAT8, KCNA7, KCNK9, KDM1A, KDM1B, KDM2A, KDM2B, KDM3A, KDM6A, KHDRBS1, KIF13B, KIF14, KIF16B, KIF26A, KIFC2, KLF13, KLF3, KLF4, KLHDC10, KLHL7, KMO, KMT2C, KPNA1, KPNA3, KPNA4, KPNA5, KPNA6, KPNB1, KTN1, L3MBTL2, LAMA2, LAMA4, LAMP2, LAPTM4A, LARP7, LAS1L, LBR, LCLAT1, LDHA, LEMD2, LEMD3, LENG8, LEO1, LGALS9, LIG3, LIPC, LIPE, LLGL2, LLPH, LMAN1, LMAN2L, LMF1, LMF2, LMNA, LMNB1, LMNB2, LONP2, LPCAT1, LPCAT2, LPCAT3, LPGAT1, LRCH2, LRP1, LRRC37A, LRRC41, LRRC59, LSM2, LSM8, LSS, LTN1, LUC7L, LUC7L3, MACF1, MACROH2A1, MAD1L1, MAEA, MAFG, MAFK, MAGOH, MAK16, MAN1A1, MAN2A1, MANBA, MAOA, MAOB, MAP2K3, MAP4, MAPK14, MARCKSL1, MATR3, MAU2, MAX, MBD2, MBD3, MBNL1, MBNL2, MBOAT7, MCM3, MCM3AP, MCRS1, MCTS1, MDC1, MDH2, MEAF6, MECP2, MED1, MED11, MED12, MED13, MED14, MED15, MED16, MED17, MED23, MED24, MED25, MED27, MED28, MED29, MED4, MED6, MED7, MED8, METAP1, METTL3, MFAP1, MFAP4, MGST1, MGST2, MIA2, MICALL2, MIDEAS, MLEC, MLF2, MLH1, MLH3, MLLT10, MLX, MLXIP, MMAA, MMGT1, MMP14, MN1, MNAT1, MOGS, MORC2, MORF4L1, MOSPD1, MOSPD2, MOSPD3, MOV10, MPDU1, MPHOSPH10, MPHOSPH8, MPPE1, MRC1, MRE11, MRPS35, MRS2, MRTO4, MSANTD4, MSH3, MSMO1, MT-ATP6, MT-CO1, MT-CO2, MT-ND5, MTA1, MTA2, MTA3, MTARC1, MTARC2, MTCH2, MTCL1, MTDH, MTMR4, MTO1, MTREX, MTSS1, MTTP, MTX3, MUC19, MYBBP1A, MYEF2, MYH1, MYH10, MYH11, MYH3, MYH9, MYLK, MYO18A, MYO1B, MYORG, MYSM1, MYT1L, NAA15, NAA40, NAALAD2, NAB1, NACA, NACC1, NACC2, NAT10, NAV3, NAXD, NBEAL1, NBN, NCBP1, NCEH1, NCKAP1, NCLN, NCOA1, NCOA2, NCOA5, NCOR1, NCOR2, NDC1, NDRG2, NDUFA6, NDUFA9, NDUFS2, NEB, NEDD4, NEGR1, NELFA, NELFB, NELFCD, NEXMIF, NFIA, NFIB, NFIC, NFIX, NFRKB, NFXL1, NFYA, NFYB, NFYC, NGDN, NGEF, NHP2, NIP7, NIPBL, NIPSNAP1, NKAP, NKRF, NLE1, NLRX1, NMNAT1, NMT1, NNT, NOC2L, NOC3L, NOC4L, NOCT, NOL10, NOL11, NOL6, NOL7, NOL8, NOL9, NOLC1, NOM1, NOMO1, NONO, NOP10, NOP56, NOP9, NOS3, NPEPPS, NPHP3, NPHS1, NPLOC4, NPM1, NR1H3, NR1H4, NR1I2, NR2F1, NR2F6, NR3C1, NR5A2, NRBF2, NRDE2, NRF1, NRIP1, NSD1, NSD3, NSDHL, NSF, NSFL1C, NSUN2, NT5C3B, NTHL1, NUCLEOLIN, NUDT21, NUMA1, NUP107, NUP133, NUP153, NUP155, NUP160, NUP188, NUP205, NUP210, NUP214, NUP35, NUP37, NUP42, NUP43, NUP50, NUP54, NUP58, NUP62, NUP85, NUP88, NUP93, NUP98, NVL, NXF1, NXT2, OGDH, OGT, OLA1, OLFML2A, ONECUT1, OPA1, OPLAH, OR2T35, OR2W1, OR4F5, OR6C76, ORC1, ORMDL2, OSTC, P4HB, PABPC1, PABPC4, PAF1, PAPSS2, PAQR7, PAQR9, PARN, PARP1, PARP12, PARP14, PARP16, PARP2, PARP3, PARP9, PARVA, PAXBP1, PAXIP1, PBRM1, PBX1, PC, PCBD1, PCBP1, PCBP3, PCF11, PCMTD1, PCYOX1, PCYT1A, PDCD11, PDCD6, PDCD6IP, PDCD7, PDIA3, PDIA4, PDIA5, PDIA6, PDS5A, PDS5B, PECR, PELP1, PES1, PEX5, PFKL, PFN1, PGLS, PGM2, PGRMC1, PGRMC2, PHB2, PHC3, PHF1, PHF11, PHF14, PHF2, PHF3, PHF8, PHIP, PHYH, PHYKPL, PIAS1, PIAS4, PIGK, PIGN, PIGO, PIGR, PIGS, PIGT, PIGU, PIGX, PIKFYVE, PKNOX1, PLCXD2, PLEC, PLPP6, PLRG1, PM20D1, PML, PNKP, PNN, PNO1, PNPLA7, POGZ, POLB, POLDIP3, POLQ, POLR1A, POLR1B, POLR1C, POLR1E, POLR2A, POLR2B, POLR2C, POLR2D, POLR2E, POLR2G, POLR2L, POLR3A, POM121C, POMT1, POMT2, PON1, PON2, PON3, POP1, POP7, POR, PPAN, PPEF1, PPHLN1, PPIB, PPIE, PPIG, PPIH, PPIL1, PPIL2, PPIP5K1, PPP1CA, PPP1CC, PPP1R10, PPP1R16B, PPP1R8, PPP2CB, PPP2R1A, PPP2R5C, PPP4C, PPP4R3A, PPWD1, PQBP1, PRAF2, PRDM10, PRDX1, PRDX2, PRDX4, PRG2, PRIMA1, PRKAR2A, PRKCA, PRKDC, PRMT2, PRMT2IP, PROX1, PRP4K, PRPF19, PRPF3, PRPF31, PRPF38A, PRPF38B, PRPF39, PRPF4, PRPF40A, PRPF6, PRPF8, PRR14, PRSS3, PRXL2A, PSIP1, PSMA4, PSMB8, PSMC2, PSMC3, PSMC4, PSMC5, PSMC6, PSMD1, PSMD11, PSMD12, PSMD13, PSMD14, PSMD2, PSMD3, PSMD6, PSPC1, PSTPIP1, PTBP1, PTBP2, PTBP3, PTDSS1, PTGFRN, PTGS1, PTPRC, PTPRD, PTPRU, PUF60, PUM2, PUM3, PURA, PWP1, PWP2, PXMP2, PYGL, PYHIN1, PZP, QKI, QPCTL, QRICH1, RAB10, RAB11B, RAB14, RAB18, RAB21, RAB2A, RAB2B, RAB30, RAB33B, RAB35, RAB5A, RAB5B, RAB5C, RAB6A, RAB9A, RAC1, RAC2, RACK1, RAD21, RAD23B, RAD50, RAD54L2, RAE1, RALY, RAN, RANBP10, RANBP2, RANGAP1, RAPGEF1, RAPH1, RAVER1, RB1, RBBP4, RBBP5, RBBP6, RBBP7, RBFOX2, RBL2, RBM10, RBM12B, RBM14, RBM15B, RBM17, RBM19, RBM22, RBM25, RBM27, RBM28, RBM33, RBM34, RBM39, RBM4, RBM42, RBM45, RBM47, RBM5, RBM6, RBM7, RBM8A, RBMX, RBMXL1, RBPMS, RBPMS2, RCC1, RCC2, RCL1, RCOR1, RDH11, RDH16, RECQL, REEP3, REEP4, REEP6, RETSAT, REXO1, REXO4, RFC1, RFC2, RFC3, RFC5, RFK, RFX1, RFX5, RGL3, RHBDD1, RHOA, RHOB, RIC8A, RIF1, RIOX1, RMDN2, RMDN3, RMND1, RMND5A, RMP64, RNASE1, RNF2, RNF20, RNF40, RNF6, RNGTT, RNPS1, RPA1, RPF1, RPF2, RPL10, RPL10A, RPL11, RPL13, RPL15, RPL17, RPL18, RPL19, RPL22, RPL22L1, RPL23, RPL24, RPL26, RPL27, RPL27A, RPL3, RPL30, RPL31, RPL32, RPL35, RPL35A, RPL38, RPL4, RPL5, RPL6, RPL7, RPL7A, RPL7L1, RPL8, RPN1, RPN2, RPP30, RPP40, RPRD1B, RPS11, RPS13, RPS14, RPS16, RPS17, RPS19, RPS2, RPS20, RPS24, RPS27A, RPS27L, RPS3, RPS3A, RPS4X, RPS5, RPS6, RPS6KA5, RPS8, RPS9, RPSA, RRBP1, RREB1, RRP1, RRP12, RRP15, RRP1B, RRP9, RRS1, RSBN1L, RSF1, RSL1D1, RSL24D1, RSRC1, RTCA, RTCB, RTEL1, RTN4, RTP4, RTRAF, RUNX2, RUSF1, RUVBL1, RUVBL2, RXRA, SACK1H, SACM1L, SALL1, SAMHD1, SAP130, SAP18, SARAF, SART1, SART3, SAYSD1, SBNO2, SCAF11, SCAF8, SCAI, SCARA5, SCARB2, SCCPDH, SCD, SCFD2, SCN10A, SCPEP1, SCYL3, SDAD1, SDHA, SEC11A, SEC13, SEC16A, SEC22B, SEC23A, SEC23B, SEC24A, SEC24C, SEC31A, SEC61A1, SEC61A2, SEC61B, SEC62, SEC63, SELENBP1, SELENOI, SELENOT, SENP1, SENP2, SENP3, SENP6, SEPHS1, SEPHS2, SERP1, SERPINA3, SERPINE2, SERPINH1, SET, SETD2, SETDB1, SETX, SEZ6L, SF1, SF3A1, SF3A2, SF3A3, SF3B1, SF3B2, SF3B3, SF3B4, SF3B5, SFMBT1, SFPQ, SFXN1, SGF29, SGPL1, SGPP1, SHANK3, SHPRH, SIGMAR1, SIN3A, SIRT7, SIX5, SKI, SKIC8, SKP1, SLC10A1, SLC22A7, SLC25A1, SLC25A10, SLC25A13, SLC25A15, SLC25A3, SLC25A5, SLC27A1, SLC27A2, SLC27A5, SLC28A3, SLC2A2, SLC30A7, SLC33A1, SLC35A3, SLC35B1, SLC35D1, SLC37A4, SLC39A7, SLC4A1, SLC67A1, SLCO1A2, SLTM, SLU7, SLX9, SMAD4, SMARCA2, SMARCA4, SMARCA5, SMARCAD1, SMARCB1, SMARCC1, SMARCC2, SMARCD1, SMARCD2, SMARCE1, SMC1A, SMC3, SMC5, SMC6, SMCHD1, SMNDC1, SMOX, SMPD2, SMPD4, SMU1, SND1, SNIP1, SNRNP27, SNRNP40, SNRNP70, SNRPA, SNRPB, SNRPB2, SNRPC, SNRPD1, SNRPD2, SNRPD3, SNRPE, SNRPF, SNRPG, SNU13, SOAT2, SON, SORBS2, SORL1, SORT1, SOX13, SP1, SP110, SP2, SPCS2, SPCS3, SPDYA, SPEN, SPHK2, SPTA1, SPTAN1, SPTB, SPTBN1, SPTBN2, SPTLC1, SQLE, SQOR, SQSTM1, SRBD1, SRCAP, SRD5A1, SREBF1, SREK1, SRP54, SRP68, SRP72, SRPRA, SRRM1, SRRM2, SRRT, SRSF1, SRSF10, SRSF11, SRSF2, SRSF3, SRSF4, SRSF5, SRSF6, SRSF7, SS18L1, SSB, SSR1, SSR2, SSR3, SSR4, SSRP1, ST3GAL5, STAG1, STAG2, STAT2, STAT3, STBD1, STEAP4, STIM1, STIM2, STK35, STK40, STRBP, STS, STT3A, STX18, STX5, STX6, SUB1, SUDS3, SUGP1, SUGP2, SULT1A4, SULT1B1, SULT2A1, SUMO1, SUN1, SUN2, SUPT16H, SUPT4H1, SUPT5H, SUPT6H, SUPT7L, SURF4, SURF6, SYMPK, SYNCRIP, SYNE2, SYNE3, SYNJ2BP, SYNM, SYVN1, TADA1, TADA3, TAF12, TAF15, TAF1L, TAF2, TAF3, TAF4, TAF5, TAF5L, TAF6, TAF6L, TAP1, TAP2, TAPBPL, TARDBP, TASOR, TAT, TBL1X, TBL1XR1, TBL2, TBL3, TBP, TCERG1, TCF20, TCOF1, TCP1, TDO2, TDP1, TDRD1, TEAD3, TECR, TECTA, TENT2, TENT4B, TERF2, TERF2IP, TEX10, TEX264, TF, TFCP2, TFEB, TFG, TFIP11, TFR2, TGFBI, TGM2, TH, THEM6, THOC2, THOC3, THOC5, THOC6, THOC7, THRAP3, THRB, TIAL1, TIAM1, TIMM13, TJP3, TLCD4, TLE1, TLE3, TLK1, TLK2, TLN1, TLN2, TM7SF2, TM9SF4, TMBIM6, TMCO1, TMED10, TMED2, TMED4, TMED5, TMED7, TMED9, TMEM109, TMEM120A, TMEM121B, TMEM132D, TMEM14C, TMEM200A, TMEM201, TMEM209, TMEM214, TMEM222, TMEM230, TMEM245, TMEM260, TMEM33, TMEM41B, TMEM43, TMEM53, TMEM62, TMEM64, TMEM86B, TMEM94, TMEM97, TMPO, TMPRSS12, TMPRSS6, TMT1A, TMT1B, TMTC3, TMUB1, TMX1, TMX2, TMX3, TNIK, TNPO1, TNPO2, TNPO3, TOMM22, TOP1, TOP2A, TOR1A, TOR1AIP1, TOR1AIP2, TOR2A, TOX4, TP53BP1, TPI1, TPR, TRA2A, TRA2B, TRAM1, TRIM24, TRIM26, TRIM28, TRIM3, TRIM33, TRIM41, TRIM5, TRIM56, TRIO, TRIP12, TRIR, TRRAP, TSEN15, TSEN34, TSKS, TSNAX, TSPYL1, TTC14, TTF1, TTF2, TUBA1C, TUBA4A, TUBB, TUBB2A, TUBB3, TUBB4B, TUBGCP3, TUFM, TUT7, TXNDC15, U2AF1L4, U2AF2, U2SURP, UBAC2, UBAP2L, UBE2I, UBE2Q1, UBE3C, UBN1, UBP1, UBQLN4, UBTF, UBXN4, UCHL5, UFL1, UGGT1, UGT1A9, UGT2A3, UGT2B15, UHRF2, UNC5D, UPF1, URAD, URB1, URB2, USF1, USF2, USH2A, USP11, USP16, USP3, USP33, USP36, USP39, USP43, USP48, USP7, UTP11, UTP14C, UTP15, UTP18, UTP20, UTP25, UTP3, UTP4, UTP6, UTRN, VAPA, VAPB, VARS1, VAT1, VAV3, VCL, VCP, VEZF1, VIM, VIRMA, VKORC1, VMP1, VPS13A, VPS4A, VPS4B, VPS72, VRK1, VTN, VWA5A, VWA8, WASHC4, WBP11, WDR12, WDR18, WDR3, WDR33, WDR36, WDR43, WDR46, WDR5, WDR7, WDR74, WDR75, WDR82, WIPF3, WIZ, WNK4, WRAP53, WRN, WRNIP1, WTAP, WWP1, XAB2, XPC, XPO1, XPO4, XPO5, XPO7, XRCC1, XRCC5, XRCC6, XRN2, YAP1, YARS1, YBX3, YIF1A, YLPM1, YTHDC1, YWHAE, YWHAG, YWHAQ, YWHAZ, YY1, ZBTB20, ZBTB33, ZBTB35, ZBTB43, ZBTB7B, ZC3H13, ZC3H14, ZC3H18, ZC3H4, ZC3HAV1L, ZC3HC1, ZCCHC8, ZCCHC9, ZFC3H1, ZFHX3, ZFHX4, ZFPM1, ZFR, ZHX1, ZHX2, ZHX3, ZKSCAN1, ZKSCAN5, ZMPSTE24, ZMYM4, ZMYND8, ZNF143, ZNF148, ZNF207, ZNF22, ZNF281, ZNF318, ZNF326, ZNF395, ZNF467, ZNF512, ZNF512B, ZNF513, ZNF592, ZNF638, ZNF652, ZNF654, ZNF746, ZNF787, ZNF800, ZSCAN26, ZSWIM9

Column: nucl-3-552-s01.xls-S2B-Unnamed_2
Genes (1821): A1CF, AAAS, AADAC, AADAT, AAR2, AATF, ABCA8, ABCC1, ABCD2, ABCD3, ABCF1, ABCG2, ABHD12, ABHD6, ACAA2, ACAD11, ACADVL, ACIN1, ACLY, ACOX1, ACOX2, ACSL1, ACSL5, ACSL6, ACTBL2, ACTC1, ACTG1, ACTL6A, ACTN1, ACTN4, ACTR3, ACTR5, ACTR8, ADD1, ADGRG4, ADNP, ADPGK, ADTRP, AFDN, AFF3, AGFG2, AGK, AGPS, AHDC1, AHNAK, AHR, AKAP8, AKAP8L, AKR1D1, ALDH2, ALDH3A2, ALDOB, ALG2, ALG9, ALYREF, AMMECR1L, AMOT, ANAPC2, ANAPC7, ANGPTL3, ANKEF1, ANKLE2, ANKRD55, ANP32E, ANXA6, AP2A1, AP2A2, AP2M1, API5, APMAP, APOA5, APOB, APOE, APOM, APTX, AQR, ARCN1, ARF1, ARF4, ARF5, ARF6, ARFGAP2, ARFGEF2, ARG1, ARGLU1, ARHGAP18, ARHGEF10, ARID1A, ARID2, ARID4B, ARID5B, ARL6IP4, ARL6IP5, ARL8B, ARMC8, ARPC2, ARRB1, ASH2L, ASPH, ATAD2, ATAD2B, ATF7IP, ATL2, ATN1, ATP13A1, ATP2A2, ATP2A3, ATP2B3, ATP5F1A, ATP5F1B, ATP5PB, ATP5PO, ATP6V0D1, ATP7B, ATXN1, AUP1, BACC1, BAG3, BAG6, BANF1, BANP, BAZ1B, BAZ2A, BAZ2B, BBX, BCAP31, BCAS2, BCLAF1, BDH1, BEND3, BHMT, BHMT2, BICRA, BMAL1, BMS1, BPTF, BRCC3, BRD2, BRD3, BRD4, BRD7, BRD8, BRD9, BRIX1, BRPF1, BRWD1, BRWD3, BSN, BTAF1, BUB3, BUD31, BYSL, BZW1, C19orf12, C2CD2L, C3orf38, C5, CA4, CACNA1D, CACNA1G, CACUL1, CALR, CANX, CAPRIN1, CAPZB, CARMIL1, CASK, CAT, CBLL1, CBX5, CCAR1, CCAR2, CCDC12, CCDC47, CCDC86, CCDC88B, CCDC9, CCNC, CCNH, CCNK, CCNL1, CCNQ, CCNT1, CCNT2, CCT2, CD2BP2, CDC123, CDC16, CDC23, CDC40, CDC42, CDC42BPB, CDC42EP1, CDC5L, CDC73, CDH11, CDH2, CDIPT, CDK10, CDK11A, CDK12, CDK13, CDK19, CDK2AP2, CDK7, CDKN2AIP, CEBPA, CEBPB, CEBPZ, CELF1, CENPA, CENPB, CENPK, CEP350, CERS2, CES2, CES3, CETN2, CGNL1, CHAF1B, CHAMP1, CHD1, CHD1L, CHD2, CHD3, CHD4, CHD5, CHD7, CHD8, CHD9, CHERP, CHTOP, CIC, CILP2, CISD2, CIZ1, CLASRP, CLEC14A, CLK1, CLK3, CLK4, CLMN, CLOCK, CLP1, CLPTM1, CLPTM1L, CLTC, CMA1, CMAS, CMTR1, CNOT1, CNTLN, COIL, COL14A1, COL17A1, COL1A1, COL1A2, COL3A1, COL4A6, COL6A1, COL6A2, COL6A3, COL9A1, COMT, COPA, COPB1, COPG1, COX5A, COX7B, CPEB2, CPEB4, CPS1, CPSF1, CPSF2, CPSF3, CPSF4, CPSF6, CPT1A, CREB1, CREBBP, CRNKL1, CRTC2, CRY1, CSE1L, CSGALNACT1, CSMD3, CSNK1A1, CSNK1E, CSNK2A1, CSNK2A2, CSNK2B, CSPG4, CSTF1, CSTF2, CSTF2T, CSTF3, CTBP1, CTC1, CTCF, CTDNEP1, CTDSPL2, CTH, CTNNA1, CTNNB1, CTNNBL1, CTNND1, CTR9, CWC15, CWC27, CWF19L1, CWF19L2, CXADR, CXXC1, CYB5A, CYB5B, CYB5R3, CYBA, CYP17A1, CYP1A1, CYP1A2, CYP27A1, CYP2A6, CYP2B6, CYP2C18, CYP2C8, CYP2D7, CYP2E1, CYP39A1, CYP3A4, CYP3A43, CYP4A22, CYP51A1, CYP8B1, DAD1, DAZAP1, DCAF1, DCAF13, DCAF5, DCAF7, DCXR, DDB1, DDHD1, DDOST, DDRGK1, DDX1, DDX10, DDX17, DDX18, DDX19B, DDX23, DDX24, DDX27, DDX31, DDX39A, DDX3X, DDX41, DDX42, DDX46, DDX5, DDX50, DDX51, DDX52, DDX54, DDX6, DEAF1, DEK, DEPDC7, DEPTOR, DERL1, DERL2, DES, DGCR8, DHCR24, DHCR7, DHRS7, DHX15, DHX16, DHX35, DHX37, DHX38, DHX8, DHX9, DIDO1, DIMT1, DIS3, DISP1, DKC1, DLGAP1, DMAP1, DNAJA1, DNAJA2, DNAJA3, DNAJA4, DNAJB2, DNAJB6, DNAJC8, DNAJC9, DNMT1, DNTTIP1, DOCK5, DOT1L, DPEP2, DPF2, DPF3, DPM1, DPM3, DPY19L1, DPY30, DROSHA, DSP, DST, DUSP3, DYNC1H1, DYNLL1, DYNLL2, E4F1, EBNA1BP2, EBP, EBPL, EDC4, EEF1A1, EEF2, EEFSEC, EFTUD2, EHHADH, EHMT1, EHMT2, EIF3A, EIF3C, EIF3E, EIF3F, EIF3H, EIF3J, EIF4A1, EIF4A2, EIF4A3, EIF4H, EIF6, ELAVL1, ELK4, ELMO3, ELN, ELOB, ELOC, ELOVL2, ELP1, ELP5, EMC1, EMC10, EMD, EMILIN1, EMSY, ENPP1, ENY2, EP300, EP400, EPB41, EPB41L2, EPB41L5, EPG5, EPHX1, EPX, ERCC3, ERF, ERG28, ERGIC1, ERH, ERLIN1, ERLIN2, ERMP1, ESCO2, ESF1, ESR1, ESRP2, ESRRA, ESYT1, ETFA, ETV6, EWSR1, EXOSC1, EXOSC3, EXOSC4, EXOSC5, EXOSC7, EZH1, FAAH, FABP1, FADS1, FADS2, FADS6, FAM117B, FAM120A, FAM149A, FARP1, FARSB, FASN, FBL, FBN2, FBP1, FBXO11, FBXO28, FBXO38, FBXW11, FCF1, FCHSD1, FDFT1, FDPS, FERMT2, FGA, FGB, FGG, FIP1L1, FKBP8, FLNA, FLNB, FMO1, FMO3, FMO5, FN1, FNDC3A, FNDC3B, FOXA1, FOXA2, FOXK1, FOXO1, FOXP1, FOXP4, FPGS, FTCD, FTSJ3, FUBP3, FUS, FYRD1, FYTTD1, G6PC1, GABPA, GABPB2, GALK1, GAR1, GATAD2A, GATAD2B, GCDH, GCK, GCKR, GCN1, GEMIN4, GEMIN5, GGCX, GID8, GIMAP5, GIPC2, GLE1, GLTPD2, GLYR1, GMCL1, GMEB2, GMPPA, GNA11, GNL2, GNL3, GON4L, GORASP2, GPATCH1, GPATCH4, GPATCH8, GPC4, GPC6, GPKOW, GPS2, GRN, GRWD1, GSTK1, GSTM1, GSTT1, GTF2H1, GTF2H2, GTF2H3, GTF2H4, GTF2I, GTF2IRD1, GTF3C1, GTF3C2, GTF3C3, GTF3C4, GTPBP4, GYS2, H1-0, H1-1, H1-3, H1-4, H1-5, H2AC1, H2AC19, H2AC20, H2AC21, H2AC4, H2AJ, H2AX, H2AZ1, H2AZ2, H2BC11, H2BC13, H2BC5, H3C13, H4C15, HACD2, HACD3, HADH, HADHA, HADHB, HAX1, HBA2, HBB, HBP1, HCFC1, HDAC1, HDAC2, HDAC3, HDAC6, HDHD3, HEATR1, HECTD4, HERC1, HLTF, HM13, HMBOX1, HMG20A, HMGB1, HMGCS2, HMGN1, HMGN2, HMGN3, HMGXB4, HNF1A, HNF1B, HNF4A, HNF4G, HNRNPA1, HNRNPA2B1, HNRNPA3, HNRNPAB, HNRNPC, HNRNPD, HNRNPDL, HNRNPF, HNRNPH1, HNRNPH2, HNRNPH3, HNRNPK, HNRNPL, HNRNPLL, HNRNPM, HNRNPR, HNRNPU, HNRNPUL1, HNRNPUL2, HOXA10, HP1BP3, HPN, HSBP1, HSD11B1, HSD17B10, HSD17B11, HSD17B12, HSD17B13, HSD17B2, HSD17B4, HSD17B6, HSD17B7, HSF1, HSP90AA1, HSP90AB1, HSPA8, HSPA9, HSPB1, HSPB8, HSPD1, HTATSF1, HYOU1, IKZF5, IL31RA, IL33, ILF3, ILK, ILKAP, IMP3, IMP4, ING5, INO80, INO80B, INO80E, INTS1, INTS10, INTS11, INTS12, INTS13, INTS14, INTS15, INTS2, INTS3, INTS4, INTS5, INTS6, INTS7, INTS9, IPO5, IPO7, IRAK1, IRAK3, IRF2, IRF2BP1, IRF6, IRF9, ISY1, ITPR1, ITPR2, IWS1, IYD, JADE1, JAGN1, JAK1, JCAD, JMJD1C, JUP, KANSL1, KANSL2, KAT5, KAT7, KAT8, KCNMA1, KDM1A, KDM1B, KDM2A, KDM2B, KDM3A, KDM6A, KHDRBS1, KIF16B, KIF26A, KIFC2, KLF13, KLHDC10, KLHL7, KMO, KMT2C, KPNA1, KPNA3, KPNA4, KPNA5, KPNA6, KPNB1, L3MBTL2, L3MBTL3, LAMA2, LAMB1, LARP1, LARP4, LARP7, LAS1L, LASP1, LBR, LCLAT1, LEMD3, LENG8, LEO1, LGALS9, LGSN, LIG3, LIPE, LLGL2, LLPH, LMAN1, LMF2, LMNA, LMNB1, LMNB2, LPGAT1, LRCH2, LRRC41, LRRC59, LSM2, LUC7L, LUC7L3, LYST, MACF1, MACROH2A1, MAD1L1, MAD2L1, MAFK, MAGOH, MAK16, MAN1B1, MAOA, MAOB, MAP2K3, MAP3K6, MAP4, MAP7D1, MAPK14, MAST4, MATR3, MAU2, MAX, MBD2, MBD3, MBD6, MBIP, MBNL1, MBNL2, MBOAT7, MCCC2, MCM3AP, MCRIP2, MCRS1, MDC1, MEAF6, MECP2, MED1, MED11, MED12, MED13, MED13L, MED14, MED15, MED16, MED17, MED19, MED21, MED23, MED24, MED25, MED26, MED27, MED28, MED29, MED30, MED4, MED6, MED7, MED8, MED9, MEN1, MEPCE, METAP1, METTL3, MFAP1, MFAP4, MGST1, MGST2, MGST3, MIDEAS, MLEC, MLF2, MLH1, MLLT3, MLX, MLXIP, MMGT1, MOGS, MORF4L1, MOSPD3, MPC1, MPC2, MPHOSPH10, MPHOSPH8, MPRIP, MRE11, MRTFA, MRTO4, MSH3, MSL3, MSMO1, MSR1, MSRA, MT-CO2, MTA1, MTA2, MTA3, MTARC1, MTCH2, MTDH, MTHFD1, MTM1, MTMR4, MTREX, MTSS1, MUC19, MX1, MYBBP1A, MYEF2, MYH10, MYH11, MYH9, MYL6, MYL9, MYLK, MYO18A, MYO1B, MYO1C, MYO1D, MYO1F, MYSM1, NAA40, NAALAD2, NAB1, NACC1, NACC2, NAPA, NAT10, NBN, NCBP1, NCKAP1, NCLN, NCOA1, NCOA2, NCOA5, NCOR1, NCOR2, NDC1, NDE1, NDRG2, NDUFV1, NEB, NEFH, NELFB, NELFCD, NFATC3, NFIA, NFIB, NFIC, NFIL3, NFIX, NFKBIL1, NFRKB, NFYA, NGDN, NHP2, NIP7, NIPBL, NIPSNAP1, NKAP, NKRF, NLE1, NLK, NMNAT1, NNT, NOA1, NOC2L, NOC3L, NOC4L, NOL10, NOL11, NOL6, NOL7, NOL8, NOL9, NOLC1, NOM1, NOMO1, NONO, NOP10, NOP56, NOP9, NOSIP, NPHS1, NPM1, NR1H3, NR1H4, NR1I2, NR1I3, NR2F1, NR2F6, NR3C1, NR3C2, NR5A2, NRF1, NRM, NRXN2, NSD1, NSD3, NSDHL, NSF, NSUN2, NTHL1, NUCLEOLIN, NUDT21, NUMA1, NUP107, NUP133, NUP153, NUP155, NUP160, NUP188, NUP205, NUP210, NUP214, NUP35, NUP37, NUP42, NUP43, NUP50, NUP54, NUP58, NUP62, NUP85, NUP88, NUP93, NUP98, NVL, NXF1, NXT2, OAT, OGDHL, OGT, ONECUT1, OPLAH, OR2T35, ORC2, ORC5, OSTC, OTULINL, P4HB, PABPC1, PABPN1, PAF1, PAM, PAPSS2, PAQR9, PARP1, PARP12, PARP2, PARP3, PARVA, PAXBP1, PAXIP1, PBRM1, PC, PCBD1, PCBP1, PCBP3, PCF11, PCGF6, PCYOX1, PCYT1A, PDCD11, PDCD6, PDCD6IP, PDCD7, PDIA3, PDIA5, PDIA6, PDS5A, PDS5B, PELP1, PES1, PEX1, PEX3, PEX5, PFN1, PGRMC1, PGRMC2, PHC3, PHF1, PHF11, PHF12, PHF14, PHF3, PHF5A, PHIP, PHYH, PHYKPL, PIAS1, PIAS4, PICALM, PIGN, PIGR, PIGU, PIK3AP1, PINX1, PKLR, PKM, PKP2, PKP3, PLBD1, PLCXD2, PLEC, PLG, PLPP1, PLRG1, PLXNB1, PM20D1, PML, PMS1, PNISR, PNKP, PNN, PNO1, PNPLA7, POGZ, POLDIP3, POLR1A, POLR1B, POLR1C, POLR1G, POLR2A, POLR2B, POLR2C, POLR2D, POLR2E, POLR2F, POLR2G, POLR2H, POLR2I, POLR2L, POLR3A, POLR3F, POM121C, PON1, PON2, PON3, POR, POT1, PPAN, PPARA, PPHLN1, PPIE, PPIG, PPIH, PPIL1, PPIL2, PPIP5K2, PPP1CA, PPP1CC, PPP1R10, PPP1R8, PPP2CB, PPP2R5C, PPP2R5D, PPP4R3A, PQBP1, PRDM10, PRG2, PRIMA1, PRKCI, PRKDC, PRMT2IP, PROX1, PRP4K, PRPF19, PRPF3, PRPF31, PRPF38A, PRPF38B, PRPF39, PRPF4, PRPF40A, PRPF6, PRPF8, PRR12, PRR14, PRR3, PRSS3, PRXL2A, PSIP1, PSMC4, PSMD1, PSMD2, PSMD5, PSMD6, PSPC1, PTBP1, PTBP2, PTBP3, PTGS1, PTPRD, PUF60, PUM2, PUM3, PWP2, PXMP2, QKI, QRICH1, RAB10, RAB11FIP5, RAB18, RAB35, RAB5C, RAD21, RAD23B, RAD50, RAD54L2, RAE1, RAI1, RALY, RAN, RANBP10, RANBP2, RANGAP1, RAVER1, RB1, RBBP4, RBBP5, RBBP6, RBBP7, RBFOX2, RBL2, RBM10, RBM12B, RBM14, RBM15B, RBM17, RBM19, RBM22, RBM25, RBM27, RBM28, RBM33, RBM39, RBM4, RBM42, RBM45, RBM47, RBM5, RBM6, RBM7, RBM8A, RBMX, RBMXL1, RBPMS, RBPMS2, RCC1, RCL1, RCOR1, RDH11, RDH16, RETSAT, REXO1, RFC1, RFC2, RFC3, RFC4, RFC5, RFK, RFX1, RFX2, RHOA, RHOT2, RICTOR, RIF1, RING1, RINT1, RIOX1, RLF, RLIM, RMND5A, RMP64, RNF111, RNF125, RNF2, RNF20, RNF213, RNF40, RNGTT, RNPC3, RNPS1, RORC, RPF1, RPF2, RPIA, RPL10, RPL10A, RPL11, RPL13, RPL15, RPL17, RPL18, RPL19, RPL22L1, RPL23, RPL24, RPL26, RPL27, RPL27A, RPL3, RPL30, RPL31, RPL32, RPL35, RPL35A, RPL38, RPL4, RPL5, RPL6, RPL7, RPL7A, RPL7L1, RPL8, RPLP2, RPN1, RPN2, RPRD1B, RPS11, RPS13, RPS14, RPS16, RPS17, RPS19, RPS2, RPS20, RPS24, RPS25, RPS27A, RPS27L, RPS3, RPS3A, RPS4X, RPS5, RPS6, RPS6KA1, RPS6KA5, RPS8, RPS9, RPSA, RRBP1, RREB1, RRP1, RRP12, RRP9, RRS1, RSF1, RSL1D1, RSL24D1, RSRC1, RSRC2, RSU1, RTCA, RTCB, RTEL1, RTP4, RTRAF, RUVBL1, RUVBL2, RXRA, RYBP, SACK1H, SALL1, SAMHD1, SAP130, SAP18, SART1, SCAF1, SCAF11, SCAF8, SCAI, SCARB1, SCCPDH, SCFD2, SCN8A, SCPEP1, SDAD1, SDHA, SEC11A, SEC13, SEC16A, SEC16B, SEC22B, SEC23A, SEC23B, SEC24C, SEC61A1, SEC61B, SEC63, SEL1L, SELENBP1, SELENOT, SEMA3B, SEMA4B, SENP1, SENP2, SENP3, SEPHS1, SERBP1, SERPINA11, SERPINH1, SET, SETD2, SETDB1, SETX, SEZ6L, SEZ6L2, SF1, SF3A1, SF3A2, SF3A3, SF3B1, SF3B2, SF3B3, SF3B4, SF3B5, SFMBT1, SFPQ, SFSWAP, SGPL1, SIGMAR1, SIN3A, SIRT3, SIRT5, SIRT7, SIX1, SIX5, SKI, SKIC8, SKP1, SLC25A12, SLC25A13, SLC25A15, SLC25A20, SLC25A22, SLC25A24, SLC25A3, SLC25A5, SLC27A2, SLC27A5, SLC27A6, SLC33A1, SLC35A3, SLC35D1, SLC37A4, SLC39A7, SLC44A1, SLTM, SLU7, SMARCA2, SMARCA4, SMARCA5, SMARCB1, SMARCC1, SMARCC2, SMARCD1, SMARCD2, SMARCE1, SMC1A, SMC3, SMC5, SMPD4, SMU1, SND1, SNIP1, SNRNP27, SNRNP40, SNRNP70, SNRPA, SNRPB, SNRPB2, SNRPC, SNRPD1, SNRPD2, SNRPD3, SNRPE, SNRPF, SNRPG, SNU13, SNX12, SNX8, SOAT2, SON, SORBS1, SORBS2, SOX13, SP1, SP110, SP2, SP3, SPCS2, SPCS3, SPDYA, SPEN, SPHK2, SPTA1, SPTAN1, SPTB, SPTBN1, SPTBN2, SPTY2D1, SQLE, SRD5A1, SREBF1, SREK1, SRP54, SRR, SRRM1, SRRM2, SRRT, SRSF1, SRSF10, SRSF11, SRSF2, SRSF3, SRSF4, SRSF5, SRSF6, SRSF7, SRSF9, SS18L1, SSB, SSR1, SSR2, SSR3, SSR4, SSRP1, SSU72, STAG1, STAG2, STARD5, STAT1, STAT2, STAT3, STEAP4, STRBP, STRN4, STS, STT3A, SUB1, SUCLG1, SUGP1, SUGP2, SULT1A4, SULT1B1, SULT2A1, SUN1, SUN2, SUPT16H, SUPT5H, SUPT6H, SUPT7L, SURF4, SYMPK, SYNCRIP, SYNE1, SYNE2, SYNE3, SYNM, SYNPO2L, TADA3, TAF12, TAF15, TAF1L, TAF2, TAF4, TAF5, TAF5L, TAF6, TAF6L, TAP2, TARDBP, TASOR, TBC1D1, TBL1X, TBL1XR1, TBL2, TBL3, TBP, TCERG1, TCF20, TCOF1, TDG, TDO2, TDP1, TDRD1, TECR, TEFM, TENT2, TENT4B, TERF2IP, TET2, TEX10, TEX264, TF, TFCP2, TFG, TFIP11, TFR2, TGM2, THOC2, THOC3, THOC5, THOC6, THOC7, THRAP3, THRB, TIAL1, TIMM13, TINAGL1, TJP1, TKFC, TLE1, TLE3, TLK1, TLK2, TLN1, TLN2, TM7SF2, TMBIM6, TMED10, TMED2, TMED4, TMED5, TMED9, TMEM129, TMEM135, TMEM200A, TMEM201, TMEM209, TMEM214, TMEM43, TMEM86B, TMEM97, TMOD3, TMPO, TMPRSS12, TMT1B, TMUB1, TMX3, TNPO1, TNPO2, TNS1, TOE1, TOM1, TOP1, TOP2A, TOR1A, TOR1AIP1, TOR1AIP2, TOX4, TPR, TRA2A, TRA2B, TRIM23, TRIM24, TRIM28, TRIM33, TRIM41, TRIM5, TRIM56, TRIM67, TRIM72, TRIP12, TRIR, TRMT2A, TRNAU1AP, TRRAP, TSEN34, TSKS, TSPYL1, TTC14, TTF1, TUBA1C, TUBA4A, TUBB, TUBB2A, TUBB3, TUBB4B, TUBG2, TUT7, TYSND1, U2AF1L4, U2AF2, U2SURP, UBE2I, UBE3C, UBN1, UBP1, UBQLN4, UBTF, UCHL5, UGGT1, UGT1A9, UGT2A3, UGT2B15, UHRF2, UPF1, URB1, URB2, USF1, USF2, USH2A, USP11, USP16, USP3, USP36, USP39, USP44, USP48, USP7, UTP11, UTP14C, UTP15, UTP18, UTP20, UTP3, UTP4, UTP6, UTRN, VAPA, VARS1, VCL, VCP, VIM, VIRMA, VKORC1, VMA12, VMP1, VPS13C, VPS13D, VPS4A, VPS72, VRK1, VTN, VWF, WBP11, WDHD1, WDR12, WDR18, WDR3, WDR33, WDR36, WDR43, WDR46, WDR5, WDR55, WDR74, WDR75, WDR82, WDR83, WIZ, WNK4, WRAP53, WRN, WRNIP1, WTAP, XAB2, XPC, XPO1, XPO4, XPO5, XPO7, XRCC1, XRN2, YARS1, YEATS4, YLPM1, YTHDC1, YWHAB, YWHAE, YWHAG, YWHAZ, YY1, ZBTB16, ZBTB2, ZBTB20, ZBTB3, ZBTB33, ZBTB43, ZBTB44, ZBTB7B, ZC3H13, ZC3H14, ZC3H18, ZC3H4, ZC3HAV1, ZC3HC1, ZCCHC2, ZCCHC8, ZCCHC9, ZFC3H1, ZFHX2, ZFHX3, ZFHX4, ZFPM1, ZFR, ZHX1, ZHX2, ZHX3, ZIC2, ZKSCAN1, ZMAT2, ZMIZ2, ZMPSTE24, ZMYM2, ZMYM3, ZMYM4, ZMYND11, ZMYND8, ZNF143, ZNF148, ZNF207, ZNF219, ZNF22, ZNF276, ZNF280D, ZNF281, ZNF316, ZNF318, ZNF326, ZNF467, ZNF507, ZNF512, ZNF512B, ZNF513, ZNF574, ZNF592, ZNF609, ZNF629, ZNF638, ZNF652, ZNF654, ZNF746, ZNF800, ZSWIM9, ZW10, ZXDC
